Paper: PMC10050415
Gene lists read by software from the paper's tables and supplementary files (Rummagene). Names were converted to human gene symbols, whatever the organism studied; row order is not kept.

Column: 41416_2022_Article_2084.nxml--Target
Caption: PD-L**2**  PD-L2 blockade through indirect small molecule inhibitors or antibodies in tumoursHDACHSP90STAT1STAT3VEGFR2STAT5EGFRALKOCT2CXCR3TLR9
Genes (8): ALK, CXCR3, EGFR, HDAC9, KDR, STAT1, STAT3, TLR9
